Gene lists read by software from the paper's tables and supplementary files (Rummagene). Names were converted to human gene symbols, whatever the organism studied; row order is not kept.

Genes (51): ARL3 BATF2 CACNA1E CBX2 CD163 CDH23 CLIC3 CMTM1 CWF19L1 CYB561 DNAAF11 FAM89A FCGR1A GALM GBP1 GBP5 GBP6 HERC5 HERC6 HESX1 HP IFI27 IFI44L IL27RA KCTD14 KIFC3 KLHL2 LIMS2 MMD OAS1 P2RY14 PARP12 PCSK1N PF4V1 POLB RBPMS2 RIPK2 RSAD2 RTN1 S100P SGSM3 SIGLEC1 SMOX SNCA SPATA2L STRN TSC22D1 TUBB1 VSIG10 YBX3 ZNF185
Column: 12967_2024_5241_MOESM1_ESM.docx-0-Transcript_ID; 12967_2024_5241_MOESM1_ESM.docx-3-Unnamed_0

Paper: PMC11360490
